Paper: PMC7906157
Source: Rummagene, which extracts columns of genes from supplementary tables. Genes are given as human symbols even where the study used another organism, and not in the table's order.

Column: aging-13-202370-s001.xlsx-stage_specific_network-Unnamed_2
Caption: biological roles of the 19 differentially expressed miRNAs in relation to their target genes (**Supplementary Table 1**)
Genes (85): ACADSB, ADAMTSL3, AGPAT5, AKAP12, APBB1, APOL6, BRI3BP, C18orf32, CCDC25, CCNB1, CDKN1C, CES3, CKS2, COX7C, CXCL10, DCTN6, DEPDC1, DPYSL5, EFHB, EIF5AL1, ENTPD4, EPHX2, FDFT1, FHL1, FLNA, FXN, GEM, GTSE1, HCCS, HSPA8, IGF2BP1, KCNE4, KIF1A, KITLG, KLF7, L1CAM, LATS2, LIMS2, LRIG3, LYPLAL1, MAPRE3, MCCC2, MDM2, MFHAS1, MORC4, MRPL42, MRPS27, MYH11, NDUFA12, NEK4, NKD2, NPTX1, PALM2AKAP2, PCNA, PCSK2, PER1, PLAG1, PPL, PRKAA2, PSMB9, PYGO1, SACK1F, SCARF2, SERPINE1, SERPINE2, SLC2A1, SLIT1, SORBS1, SOX11, SV2A, TACSTD2, TIMP2, TM7SF3, TNFRSF11A, TPI1, TPPP, TRIAP1, TXNL1, UTP15, XPO7, YARS2, ZNF117, ZNF135, ZNF423, ZNF512B

Column: aging-13-202370-s001.xlsx-stage_specific_network-Unnamed_4
Caption: biological roles of the 19 differentially expressed miRNAs in relation to their target genes (**Supplementary Table 1**)
Genes (83): ACADSB, ADAMTSL3, AGPAT5, AKAP12, APBB1, APOL6, BRI3BP, C18orf32, CCDC25, CCNB1, CDKN1C, CES3, CKS2, COX7C, CXCL10, DCTN6, DEPDC1, DPYSL5, EFHB, EIF5AL1, ENTPD4, EPHX2, FDFT1, FHL1, FLNA, FXN, GEM, GTSE1, HCCS, HSPA8, IGF2BP1, KCNE4, KIF1A, KITLG, KLF7, L1CAM, LATS2, LIMS2, LRIG3, LYPLAL1, MAPRE3, MCCC2, MDM2, MFHAS1, MORC4, MRPL42, MRPS27, MYH11, NDUFA12, NEK4, NKD2, NPTX1, PCNA, PCSK2, PER1, PLAG1, PPL, PRKAA2, PSMB9, PYGO1, SACK1F, SCARF2, SERPINE1, SERPINE2, SLC2A1, SLIT1, SORBS1, SOX11, SV2A, TACSTD2, TIMP2, TM7SF3, TNFRSF11A, TPI1, TPPP, TRIAP1, TXNL1, UTP15, XPO7, YARS2, ZNF135, ZNF423, ZNF512B

Column: aging-13-202370-s002.xlsx-neoantigen_NvsE-Supplementary_Table_2_Variant_information_of_recurrent_somatic_mutations
Caption: mutations within differentially overexpressed genes between early and late stage patients. We eventually identified **2**
Genes (24): ABCA12, ASPM, BRCA2, CELSR1, CENPF, COL11A1, COL12A1, COL22A1, COL27A1, COL5A1, COL7A1, DNAH14, DNAH2, DNAH5, KIAA1549, KIF26B, MKI67, NEB, POLQ, RP1, RP1L1, SOX9, TG, ZNF469

Column: aging-13-202370-s002.xlsx-neoantigen_NvsL-SYMBOL
Caption: mutations within differentially overexpressed genes between early and late stage patients. We eventually identified **2**
Genes (24): ABCA12, ADAMTS2, ASPM, BRCA2, CELSR1, CENPF, COL11A1, COL12A1, COL27A1, COL5A1, COL7A1, DNAH14, DNAH2, DNAH5, KIF26B, MUC16, NEB, ROBO2, RP1, RP1L1, SOX9, TG, VCAN, ZNF469
